Source: Rummagene, which extracts columns of genes from supplementary tables. Genes are given as human symbols even where the study used another organism, and not in the table's order.

Genes (900): LRRC8B, RAD51, ACOX2, SFXN2, EPB41L2, H2BC17, MZT1, VRK1, FBXO5, CHEK1, CENPQ, SLC39A6, BLM, KLHL5, SIMC1, RAD51C, RIPOR1, OLR1, ZWINT, NEBL, ZNF367, AURKA, LMBRD2, TSPAN6, FANCA, BRCA2, HYLS1, FANCI, TIPE1, SEMA6A, NDUFB6, TAF13, MND1, NCAPD2, RAB8B, GINS2, PLK4, AHCYL1, RECQL4, PIMREG, EIF3J, XRCC3, POLR3G, MCIDAS, SYPL1, C3orf52, C12orf75, PDLIM5, ATP1A3, ULBP3, DDX11, SLC25A15, TMEM98, IQGAP3, MDFIC, RBPMS2, C18orf54, KLF11, KIAA1549, CLPSL2, DDB2, GTF2A2, PTTG1, RAB6C, LRRC40, CYP1B1, EXO1, CDC20, PLCB4, PLEKHA5, LRP11, MCM5, VBP1, MBOAT1, SPC24, CAND1, H4C2, LPGAT1, KIF18A, PAG1, C4orf46, EIF4EBP1, SACK1D, NDC80, CALM3, DSCC1, ENPP1, WDR62, PHACTR1, CKS1B, CHEK2, RAC3, PPP1R12A, MYB, H2AC13, E2F1, GATA6, SNTA1, IL17RB, H2AC15, ARFGEF3, SORT1, H2BC15, PCLO, CHCHD10, CDCA8, FLVCR2, DIXDC1, MRTFB, ESPL1, RAB35, HDAC1, NPNT, SIGMAR1, CHPT1, STC1, TEDC2, MMD, STK26, H3C1, KIF24, TUBA1B, PDCD10, KCNMA1, YBX2, CDK1, ARRB2, PRIMPOL, BRIP1, PTER, MISP, PLP2, TFDP1, TCOF1, AGR2, SECTM1, SFR1, MTHFD1L, LMX1B, RFC3, TICRR, INSIG1, TFF3, PRR11, C8orf44-SGK3, TMEM106C, SMCO4, TTK, BPNT2, SPAG5, ZNF730, MKX, NBL1, PEG10, CCSAP, SLC25A23, SCLT1, PHF19, GAS2L3, ARHGAP21, NRGN, CLDND1, MDC1, TOP2A, STEAP1, KPNA2, TMEM52B, SCUBE2, RWDD2B, CHML, BMP4, FANCE, TMEM35B, SLC39A10, AS3MT, H2BC13, PTP4A1, EBAG9, OAS3, TDP1, CCNA2, RND1, SOWAHC, COBLL1, C5, AFF1, DYNLT3, NUAK2, LRRCC1, ATP11C, FAM111A, GJC1, DDIAS, KIF14, LCTL, GDF11, DDHD1, SMC4, SPTSSB, NTAN1, CTPS2, NUSAP1, BMP2K, FLT4, KDELR3, DEPDC1B, RDM1, STK39, GPRIN1, BRI3BP, POLA2, RANBP3L, PBK, ABAT, STOX1, CCNG1, ZNF480, H3C3, RAB27A, TMEM38B, CENPS-CORT, ACOT7, HCAR1, INHBB, PARPBP, H3C11, MAPK1, SLF1, DNMT1, ASNS, PAK6, UACA, PTEN, ZNF684, MCM3, ZNF883, MIS18BP1, NEMP1, XPR1, CENPW, ARHGEF39, SMARCD3, MAN1A1, H2BC9, ARPC5, HMMR, PARP2, ZNF620, KNSTRN, SANBR, UTP11, RBL1, BIRC5, CDK16, ATG3, TK1, POC1A, JPH2, POLQ, FN1, DOCK11, RAD54B, BMP6, SLC39A8, ACBD7, TMEM237, BRCA1, SLC25A40, RUMY3, PYGO1, KCNMB4, FOXA1, TTYH3, LIN9, SLC36A4, DIAPH3, ZNF98, MTFR2, MIS12, CYP4V2, CYCS, ARHGAP15, TENM2, RNASEH2A, INCENP, SGO1, CCNB1, NEURL1B, CEP55, REEP4, SORBS3, MASTL, H1-2, ATP13A2, CADM1, VEPH1, RBP7, TUBGCP3, FANCD2, ETV4, E2F7, GEN1, DONSON, RAD18, LCLAT1, PDZD11, GNG11, WDR76, IGFBP4, E2F8, ERCC6L, WDHD1, NCAPD3, EIF4EBP2, ARL2, COX7C, HROB, SMAD2, ACTR3, ZNF107, H2AC7, DUT, CADM4, ANO1, PRADC1, RFWD3, H2AC16, NSA2, RFC5, H2BC18, MOB1B, BORA, CNOT6, XYLT1, LIG1, H4C5, ARHGAP11B, KIF20A, PP2D1, TROAP, SGK3, CDC45, XRCC2, PCLAF, RAD51AP1, PIAS3, POLE, APOBEC3B, CEP78, CKAP2, HMGB2, PKN3, MIS18A, CEP295, SYCP3, B9D1, CIT, MCM6, UBE2C, B3GLCT, ASAP2, LYPLA1, DCLRE1C, STC2, ADSS1, CCNE1, MCAM, ECT2, PAQR4, MCHR1, PRKAR2B, FCHSD2, MCM2, SLFN13, CCNE2, SHCBP1, SKA3, ATAD5, MYH10, RNASE4, NSMCE4A, ZBED3, TENT5C, CDC25B, CD44, CYP2S1, GMNN, PDLIM7, H2AC21, HAUS1, CDCA2, NUP88, SH3BP1, SELENON, KIF11, NR4A1, KNTC1, ARHGAP44, FIBP, HELLS, STAMBPL1, SLC2A10, CKLF, IKBIP, ITGB3BP, H2BC26, PABIR2, AGFG2, MSH6, H4C1, H1-5, GTSE1, MYBL2, RFC2, TRIP13, CHTF18, UBE2S, TSPAN18, MCUB, TUBG1, CENPI, CLSPN, RAB40B, MKI67, CCDC18, RFC4, CENPO, CDKN2C, RACGAP1, LYSMD2, MT2A, CENPE, DBF4, CYP4X1, ACSM3, ZNF318, CDK14, ANLN, H3C4, HYKK, IL1R1, PKMYT1, REL, AGR3, BCHE, CDC42EP2, ADPGK, H4C4, NUF2, LRRN3, PSRC1, PDGFA, HJURP, FEN1, ARID3B, UBAC1, PRIM1, KIF22, SERPINA6, AHCYL2, DSN1, SAMTOR, ZNF629, PIGW, NMU, MAD2L1, FANCB, FAM222A, ABCE1, ALDH1B1, FSBP, CEP152, GPC6, WT1, ANKFN1, DBF4B, RRM2, NFATC3, UBE2T, MELK, FANCG, SMC1A, CA8, LFNG, FIGNL1, H3C12, SKP2, AIDA, RNASEH2B, PRELID2, H4C6, ZNF486, CIP2A, G2E3, ZNF106, CENPF, KIF4A, PIERCE2, DGKE, RTKN2, BUB1B, H1-4, HAUS5, ARHGEF6, NME4, RHNO1, ANGPT1, MCM10, PEMT, MOSPD2, NASP, CABLES2, XBP1, FYB2, LMO7, TRMT112, ZNF732, IDS, HAGH, PI4K2B, PCBD1, TLNRD1, CDCA3, PSAT1, POM121C, PSMG2, LMNB2, ZIC2, RUMY4, ATG14, TET1, NCAPG, DTL, KRT23, CPAP, ZFAND4, UBALD2, TTF2, CBX1, DNAJC22, KNL1, CDCA5, CHORDC1, SGTB, KIF20B, TMED7-TICAM2, SDR16C5, RNPEPL1, HADH, IGFBP5, PRPS2, MATN3, RMI1, THOC7, CCNB2, RAD54L, TGFBR3, KLHL23, EPHA4, POLE2, SACS, H2AX, LRR1, LIN52, DLGAP5, CILK1, CHAF1B, CNIH4, HEY2, SEC24D, ZNF362, PPDPF, NEK2, ATAD2, CMTM7, NET1, TWSG1, CLDN3, XK, CHAF1A, HEG1, LDHA, WIPI1, SLC1A4, AATF, ULBP1, MGP, CMC2, PDPR, ABCB10, LRRC45, EZH2, PCNA, SLAIN2, HSD17B12, CD276, HMGA1, GGH, ERI2, GPD1L, FARP1, GTPBP1, CENPA, SLC16A9, NIBAN1, H2AC8, IL6ST, POC1B, ABHD2, TOPBP1, ZNF273, PEAK1, RUMY1, ARHGAP1, ID1, ZG16B, PPP2R2C, POMGNT2, DPY30, CDKN3, ZNF28, H2AC4, PCP4, ZNF92, CEP128, DHTKD1, DCLRE1B, GINS1, PIP, TACC3, GPSM2, PROCR, POU2F1, TFF1, PLPPR3, DEF6, CENPU, H1-3, ITGA5, ZNF711, DPP8, PODXL, FEM1C, CENPM, MCM8, NCAPH, PIGP, DNALI1, ARL2BP, HDGFL3, NUP54, MYL9, NTAQ1, ZNF724, RCN2, NEIL3, CP, KIF18B, DCTN3, ZNF681, GALNT18, TMED5, PALLD, H2BC3, EMB, PIK3R2, HOOK1, MAGT1, H2AZ1, GLCCI1, ZNF41, CLSTN2, PRKD3, LACTB2, SCML2, TYMS, ENOSF1, FADS1, CTSV, FOXM1, MAN2A1, LRRN2, CRISPLD2, KLHL42, SMC2, CCDC34, POLA1, DUSP5, CLIC6, UEVLD, HAUS8, NCAPG2, MIF4GD, B3GALNT1, KIF23, HIPK2, FANCD2OS, CKLF-CMTM1, TMEM123, H2AC12, CHST14, GINS4, CNTRL, AURKB, CENPL, PPARA, ACYP1, ADCY3, IFT25, ORC6, FANCM, ZNF384, KIFC1, LPCAT1, CEP72, TMPRSS3, FGD5, GOLM1, DOLPP1, ST6GALNAC2, ATPAF1, COMMD10, DEPDC1, ABHD5, ESCO2, CIMIP2A, LONRF1, TBC1D31, ZNF726, PTGER3, STMND1, PLSCR1, CDC25C, RMI2, RUMY2, PFN2, SKA1, CBLL1, CCNYL1, SAP30, SLC43A3, ZDHHC12, RRM1, CKS2, CEP20, SOX9, ITPR3, SPDL1, H2AC20, PRXL2C, POC5, PLXND1, ZDHHC13, PHOSPHO2-KLHL23, ASF1B, SLC1A5, KIF15, ORC1, PXK, DUSP4, CENPN, MB, POLR1F, CYBRD1, CDC25A, DTD1, LMNB1, PTPN18, FKBP9, BARD1, FIRRM, RPL39L, ADGRG6, SGO2, STAMBP, TMOD2, ZNF860, SUV39H2, IL1RAP, BUB1, DNAJC25-GNG10, TSKU, TMTC4, H4C3, PAPSS2, ARHGAP11A, PDP1, EML1, TCF12, EXOSC1, PLK1, SCMH1, H2AC14, PMCH, ATP23, AREG, EXOSC9, MSI1, SGMS2, MAPK3, MTBP, SPC25, SLC27A2, PRIM2, MAP3K15, ZP3, CDC6, DNAJC6, SNTB2, TSLIG3B, SSX2IP, C11orf24, EIF5A2, FBP1, GNA13, MCM7, TMEM97, ABCC11, TUBB4B, UHRF1, CLDN1, SHISA2, CDCA7L, CFAP20, GANAB, FAM111B, MMS22L, NEDD1, BDH1, CDT1, ZNF695, ASPM, TACC1, H3C7, GALNT10, ARSB, MCM4, GNG10, TMED7, MRE11, OIP5, C5orf34, CENPK, TRAIP, PDK4, SUV39H1, H3C2, HASPIN, DHFR, TPP2, ZNF680, SLC25A18, PRC1, ODF2, EFEMP1, AFAP1, PDE6D, ZNF678, DNA2, KIF2C, FA2H, TONSL, RIBC2, SEMA4A, HR, CKAP2L, INO80C, CCDC15, TCF19, CFAP20DC, ABLIM1, CCDC85A, HPS3, LEPR, PCNP, FOXN2, BLMH, ZGRF1, ZWILCH, CCNF, TMPO, NECAP1, CPOX, ADM, STIL, SLC12A2, PPIL1, NUP93, PTPDC1, CRAT, H2AC17, KCNS3, HIP1, SMARCE1, PABPC4, TPX2, SPDEF, SLC16A6, C9orf152, HCFC1
Column: 41417_2024_745_MOESM2_ESM.xlsx-SupplementaryTable5-Supplementary_Table_5_Differentially_expressed_genes_determined_by_RNA-seq

Genes (320): LYPLA2, LSS, PALM2AKAP2, TP53INP1, CAB39L, S100A9, ENC1, PYGO2, ATP6V1B2, CLDN4, CPTP, CASP4, PRSS8, ZBTB7B, GGT1, PCGF1, IL17RC, EHD1, WSB1, SERTAD1, LPIN1, SLC36A1, CLDN8, TFE3, KBTBD4, CCDC159, L1CAM, TPM1, PLA2G4F, DDIT4, MARCKSL1, NAALADL2, PIKFYVE, NTN1, IGSF3, BMF, IVL, SUSD2, CYFIP2, ELF5, NPR3, LIN28A, RCC2, DNAJB9, PTPMT1, CDS1, PIERCE1, CALCOCO1, EPGN, KRT80, STK10, KRT8, ASS1, SLC7A8, ERBB2, PRRC2B, JUNB, CALU, SORL1, FAM110B, ERVV-2, RRAGD, CLIC3, CRYBG2, DUSP14, SCARB1, RARG, CYB561, CRYAB, CELSR3, TMPRSS2, DDO, ZDHHC9, TRIM38, GUCD1, MSRB3, BAHD1, MKRN2OS, CCL28, STON2, RAB15, LGR4, STS, FAM32A, AMOTL1, GCA, SLC31A2, TUBA4A, KLHL35, THAP1, TNS1, SYBU, NACC2, PXN, P2RY2, GPR157, PTGES, ZMAT3, DLX1, NABP1, ARRB1, GBA1, RASL11B, SLC39A11, IFI6, VGLL4, MTHFR, PTRHD1, C1GALT1, SAMD9, WBP1L, DLGAP4, ZNF385A, ING4, PELI1, GAS6, NTN4, BRI3, CD59, TMEM167A, TMEM86A, VWA1, SLC61A1, MVP, CA11, KLHL15, GRAMD4, G3BP2, CDC42EP3, STX19, ELOA, CLUH, CLN8, UGCG, SEMA7A, VASN, ESYT2, BNIPL, NKIRAS1, PNPLA3, ZBTB7A, TM7SF2, TOLLIP, WWC1, TACSTD2, RCOR2, MCC, CXADR, NIBAN2, THBS1, ELF3, ARMC9, DAB2, BANF1, TRIM2, TINCR, USP25, MXRA8, SLC39A9, LZTFL1, IL18, FOXO6, GJA1, DHCR7, CREBRF, JUND, HEXIM1, SPTLC2, AP5S1, RIPK4, POC1B-GALNT4, KRT18, HDAC5, CFAP206, NEDD9, SCIN, SHC1, TOM1, CLU, SOX13, PDZRN3, MIDN, FJX1, POFUT2, TMEM79, THRSP, PLD1, DNAJB2, PTK6, GSE1, CNDP2, CAMK2N1, VSIG10L, BORCS7, IGSF9, SLC46A3, CEMP1, MYZAP, CSF2RA, MAPK14, PDCD6, PIEZO1, PPM1H, RHOB, ENG, CRIP2, OPHN1, PTK2B, RFK, DEGS2, MCL1, CNOT12, ABTB2, FAM217B, SIDT2, MYLIP, TNFSF15, PCSK7, PRSS27, B4GALT1, GRHL3, ACKR2, ABCA1, TSPAN14, CERS4, RIT1, SAMD4A, NEK8, PNPLA6, ADGRE5, DDX18, CSK, CYB561D1, TOM1L2, ADGRG1, IRF9, C5AR2, TMEM267, CDKN2B, FAM171B, FAT2, PDP2, SERINC5, LIMA1, S100A8, IL17RE, TOMM20, GATAD2A, NUDT22, RNF145, DLG2, HSD11B2, PGAP3, PTPN14, CYB5D1, DLX3, ASAP3, CIMAP3, ANXA1, ACSL1, GALNT4, TMEM40, RHOV, PPP2R1B, S100A14, VAMP7, PLCD3, SREBF1, SLC41A2, CDC42EP4, SLC66A3, DNAJC12, PGM1, ARL4D, ADPRH, GRAMD2A, RAB7B, SP6, RABL2B, OSCP1, BLCAP, FRMD8, TRIM29, EFNB2, TGM1, TUBG2, NQO1, STX12, RAB7A, SLC35A2, ATP6V0D1, CHFR, VTCN1, ABCC3, DHRS11, ATOX1, MEF2D, ARRDC3, CKMT1A, HSPB8, ACOX1, GPNMB, PAFAH1B2, LRRC75B, FRK, CASTOR1, HDHD3, AHRR, TMEM102, B3GNT3, HMBOX1, CACFD1, CUL4B, TMEM265, TRUB2, SLC11A2, LIMCH1, PRICKLE4, ZNF608, MIEF1
Column: 41417_2024_745_MOESM2_ESM.xlsx-SupplementaryTable5-Unnamed_1

Genes (96): TUBB2B, S100A4, CREB5, ATP9A, SOX4, SYNGR3, CALU, CASTOR2, MEX3D, S100P, WSB1, PLLP, SAT1, PIP4K2A, ADORA1, RBFOX2, JARID2, TAPT1, N4BP3, SYN1, FSCN1, TGFBR3L, SEC14L2, IGFBPL1, DLX3, SDC3, DAPK3, HELZ2, FOSL2, SSTR2, CDKN1A, TFF1, SLC36A1, GPSM1, PHLDB2, FSTL1, RBPJ, PPP2R1B, PAMR1, SECTM1, MT1X, PRR15, PRSS8, MFAP2, ANXA1, ENC1, L1CAM, HOXB6, LSR, IL32, CLDN1, WWTR1, KDM3A, RELB, BARX2, GPRC5A, LHFPL2, DIRAS1, SHISA2, GRWD1, SIDT1, TUBB3, NKAIN1, MCOLN3, KLF6, FSTL3, GPR87, SLC4A11, CYRIB, KRT13, ADAMTS4, TM4SF1, MCL1, LIN28A, MAP1B, RHOB, KLF4, SYTL2, ING4, SRPRA, IRF9, SUSD3, SEMA3C, EFNB3, TUBA1A, GRHL3, UGCG, FBXL12, PDCD6, NTN4, ABCC3, CELSR2, TIMP1, MCAM, PTPMT1, TICAM1
Column: 41417_2024_745_MOESM2_ESM.xlsx-SupplementaryTable5-Unnamed_3

Genes (70): TFDP1, VSTM5, CABLES2, OVOL1, CAB39L, OPRK1, SCRG1, SCML1, P4HTM, IGSF9, RAB19, TMEM54, ITGB8, CLEC7A, LRRC75B, AKR1B10, VTCN1, CGN, TPX2, ELF3, ZNF367, SULT2B1, SKP1, PRKCH, DCUN1D4, H2BC12, SAPCD2, MPC1, SEMA4A, TACSTD2, IGF2BP2, TMPRSS13, EPN3, ZC3H13, ZNF433, SOSTDC1, PPP1R1B, SERTAD4, RBBP8NL, NECTIN4, TLR5, FAM111B, RNF20, ORC6, IKZF2, SYK, MYZAP, BTG3, GRHL2, SLC25A43, GABPB2, TLCD1, PAK2, LAD1, RMND5A, RPL39L, ACP3, QTRT1, PCDH1, H1-1, USP8, PCYT1A, SSU72, PSD4, ALDH3B2, HDGF, USP50, ERBB3, HPCA, RBM25
Column: 41417_2024_745_MOESM2_ESM.xlsx-SupplementaryTable5-Unnamed_4

Paper: PMC11101334
